Paper: PMC9304417
Gene lists read by software from the paper's tables and supplementary files (Rummagene). Names were converted to human gene symbols, whatever the organism studied; row order is not kept.

Column: jir-15-4061.nxml--Receptor
Caption: therapy. The clinical studies on CAR-T cell therapy against solid tumors are listed in **Table 3**  CAR-T Related Clinical Studies in Solid TumorsCD133CEAc-MetEGFRFAPMUC1PSMAHER-2
Genes (7): EGFR, ERBB2, FAP, FOLH1, MET, MUC1, PROM1
